Paper: PMC11051964
Gene lists read by software from the paper's tables and supplementary files (Rummagene). Names were converted to human gene symbols, whatever the organism studied; row order is not kept.

Column: molecules-29-01780.nxml-Table_2-Compd
Genes (6): ATP5PF, F11, F5, F7, F9, FLVCR1

Column: molecules-29-01780.nxml-Table_3-Compd; molecules-29-01780.nxml-Table_4-Compd
Genes (11): ATP5PF, F10, F11, F12, F2, F3, F5, F7, F8, F9, FLVCR1
